Source: Rummagene, which extracts columns of genes from supplementary tables. Genes are given as human symbols even where the study used another organism, and not in the table's order.

Genes (5): RBM17 ANKRD16 IL15RA IL2RA FBH1
Column: 41385_2021_Article_423.nxml--Gene_symbol
Caption: was screened for known mutations associated with VEO-IBD using targeted next-generation sequencing (TNGS) as described.**2**  Genes involved in duplication on the 10p15.1 chromosomal regionIL2RAIL15RAFBXO18ANKRD16RBM17

Paper: PMC8379074
